Paper: PMC10719255
Gene lists read by software from the paper's tables and supplementary files (Rummagene). Names were converted to human gene symbols, whatever the organism studied; row order is not kept.

Column: 41419_2023_6348_MOESM2_ESM.docx-0-Table_S1_Information_on_the_RT-PCR_primer_sequence
Caption: MA, USA with the primers used in this study are provided in the Table **S1**  Supplementary Table S1
Genes (14): SLC2A1 IGF2BP1 MFN1 MFF MFN2 GPI FIS1 HK2 OPA1 LDHA IGF2BP3 PGK1 IGF2BP2 GAPDH
